Source: Rummagene, which extracts columns of genes from supplementary tables. Genes are given as human symbols even where the study used another organism, and not in the table's order.

Genes (12): WT1 TRIP11 ZNF225 STARD9 KCNMB4 PHC1 TFAP2E ADHFE1 KMT2A SLC4A1AP TPBG LYSMD2
Column: fgene-14-1235315.nxml--Gene_symbol
Caption: cohorts. The prediction model (MDS15) was included 15 genes and matched coefficients (listed in **Table 1**)  The arguments of MDS15 model, including the gene symbols and corresponding coefficientsNEAT1LYSMD2SLC4A1APKMT2APHC1ADHFE1TFAP2ETPBGTRIP11GAS6.AS1KCNMB4ZNF225LOC100506730WT1STARD9

Genes (1101): SPG11 ZXDB CCNL1 PTGER2 PRKAR2A L3MBTL3 UBXN2A POLI LMBR1L ANKRD13A TRIM38 ZNF337 FGD3 FAM185A LRRC37A3 DOCK1 NISCH ZNF135 DLGAP4 LNPEP DDHD2 USP27X POLG ERG DND1 SLC26A6 MICA RAB3D FBXW12 CNOT4 CTDSP2 SCML4 ABL2 ARL5B DLG1 ARHGEF6 COX20 UBN2 FANCM CCAR1 MAP4 ALMS1 CGGBP1 ADAM22 EZH1 FBXL20 FCF1 SLC37A3 GTF2H3 ZFAND5 ZNF568 SCD5 PKNOX1 CEP162 N4BP2L2 GALK2 CEBPG DOCK7 ZNF615 MOSMO KMT2A GLIPR1 GAN MAST4 ZNF10 CEP350 BTAF1 SYNRG PCF11 CEP192 RBM25 PURB ZNF222 PODNL1 TLCD5 PAFAH1B1 USP49 GUCA1B DPH5 ITPRIPL2 MAU2 NIPAL3 DZIP3 ZNF808 UBE4A PRDM16 PLAU CACHD1 SAMD12 TPP2 TNKS ZNF322 PRDM10 RSRC2 MEIOC PGAP1 ZNF223 TGFBRAP1 HOXB3 FBXW2 NSRP1 F11R OFD1 CUX1 PRKCH AGO3 WDR5B UVSSA DIP2A ZBTB35 INPP5F OTUD4 SLC25A29 ZNF101 TSC1 COX19 MFSD8 LATS2 ATG16L2 MAGEE1 VPS13B ZBTB1 COL24A1 ZNF70 LRRC37A2 GDAP2 NLRP3 HAUS2 BMPR1B PCDHGA8 DCUN1D2 JAKMIP2 TTYH2 PPP1R12B SLC22A16 HDHD2 KHDC4 JARID2 SYNC AKAP17A TRIM23 SLC25A45 EGR1 NOP53 ZNF587 ZNF684 SGSM2 SBF1 BRWD3 ARMC8 DNAAF9 ARSD MZT2B ZNF275 TFAP2E PACS2 ZNF611 PCGF3 ATOSA MEGF6 ZNF514 RHOH CFAP70 RPRD2 PFKFB2 UPF3B CHD2 HSD17B7 NPFFR1 TRIP11 MTHFD2L RAB12 PCNX1 TOR1AIP1 DNHD1 ZKSCAN8 TRAPPC10 MFSD11 POMT1 ANKRD17 CERK ZNF764 PIK3R1 DNAJC16 RAD52 CCSER2 DYNLT2 PHTF1 PRKCZ KLHL36 ZNF274 TIGD7 MROH6 ZNF605 PHC3 HMBOX1 ZFP36L2 SEC16A ZNF189 NPR3 CMBL CLDN12 TMIGD2 LUZP1 SARM1 NREP EMSY CNOT6L PGGHG AGPAT4 TUT4 LEMD3 THOC2 MED13 BOD1 IST1 RNF44 ZNF445 CIITA OGA ZNF700 TRIM73 MAP3K7 FGFR1 ANTXR2 ZNF182 ZNF575 CDK6 IKBKB SLC25A44 SLC15A2 ZNF350 SETD4 COA8 ZBTB20 SPDYE1 CMTM4 AIF1L FNBP1 PPP2R5A ZNF592 CEP290 ADHFE1 NAA30 CRACR2A C5orf24 TRAF6 GOLGA8N BRAF DENND1B ATF6 GNAQ SNX20 RC3H1 ZNF346 GUCY1A1 ZNF439 ZNF664 PTGR3 SLC7A6OS NCOA3 RASSF2 MEAK7 PELI2 MELTF EFHC1 DOCK11 LPIN1 PHF14 ZRANB2 ZNF230 METTL14 RAB22A FNTB LRRFIP1 RNF103 ZNF136 FBXO42 SLC35E1 RAB7B NMD3 ARHGEF17 FBXO41 ASXL1 INPP5B ANKRD49 TTC17 CHD6 KAT6B THADA ITPKB FOSL2 FKBP14 METTL25 TMTC3 ABI2 SYNJ2 DOCK5 RUFY2 DGKE ADPRM KIAA0753 PRPF38B SALL2 MAT2A NCOA6 FOXJ3 ZNF782 AP4B1 ZNF160 TNRC6A ZBTB8A DICER1 NSMCE4A KIAA1958 SHANK3 LOC728392 CCSER1 PCBD2 RNF170 KLHL24 TPM4 DMC1 ZNF260 RAB34 ZFP14 BTF3 PBXIP1 NUBPL SPATA6 APPBP2 ATP2A2 COA5 FYRD1 MACROH2A1 WHAMM FOXK1 PHF20L1 CDADC1 CLOCK DSE DORIP1 ZNF793 ITM2C FRYL KANSL1L TMT1A NSUN6 HHAT DDX59 TENT4A SFTPB TCP11L2 MR1 ATXN2 SRGAP2 ZNF17 NKTR ZNF85 PRKAB2 UNC119B UBE2G1 CTNNBIP1 SLC33A1 XRCC2 RBM22 GIT2 ZMYM2 POGLUT1 CELF2 ABTB3 CDK13 ZFTA SEPSECS SLF2 TNFRSF10D ST18 ZC3H6 UBTD2 HIC2 PPP1R3E ROBO4 OGT WDR17 BICRA KCNMB4 ZC3HAV1 UBA7 HERC1 PAM ZEB1 KLF8 GPLD1 NLN LUC7L3 ZNF75D ADAM28 L3MBTL4 DNAJC1 SYNCRIP ATP8B1 ZMYM4 MINDY1 ZNF26 CFAP44 NFATC2IP NSMAF STX17 TRPM7 CENATAC TAMM41 GOLGA7 MTCL2 MTRF1 ZNF559 COCH QNG1 DDO RSRP1 DLG5 SYF2 TASOR C1QTNF3 CCNB1IP1 MYCBP2 NOMO3 STARD9 SIN3A FAM184B IRAG2 PRR11 NUMBL SZT2 KDM5B SLC39A10 SUN2 LAYN FLT1 PTEN AKAP10 SPN VPS36 SIAH1 TRAF3IP3 SPEN ADCY9 UACA TRO DYRK2 SBF2 PCDHGA4 TNFSF4 SLC6A16 TMOD2 GXYLT1 GNE ZFC3H1 ZNF180 KAT6A CREBRF DIAPH2 SLITRK4 SANBR POM121 ARRDC2 HERC2 NBPF1 CBLB ZNF430 ZNF397 NEK8 MSH3 PPM1K FAM135A ANOS1 SLC22A3 PNRC2 ZNF638 MYH3 MTMR9 AOPEP KIDINS220 CACNB2 DBT PCNX2 CACNB3 PJVK RPL36A ZRANB1 NFKBIZ RBPJ ZNF264 NLRC3 PLCB1 ZNF789 PML LRRC1 RUNX3 HOXA7 PAN3 PPFIBP1 PCMTD1 EFCAB14 ALPK1 MAP3K2 KIT DDX52 LYST UBQLN4 GPAT3 DCAF8 PRR14L ZDHHC8 ZNF678 LRP8 FNBP4 ARHGEF1 PHC1 PNISR HCFC2 STK3 RASEF KMT2E ZNF597 OCLN LPAR2 RASAL3 CYLD MDM4 DYNC2I1 SETD5 DNMT3A APH1B SLC16A7 DNASE1 ANKRD36C ZNF791 SERTAD2 ALCAM NCOA7 GNPDA2 MON1B YPEL5 TMEM87A ZNF292 F2RL2 RNF19A ZKSCAN1 FLNB SLFN5 ZBTB3 AKAP13 ASPHD2 CEP95 ZNF225 SETD6 TMEM41B SPTBN1 EXOC1 MBD4 STK38 GPR141 RSKR UNKL CDYL2 TRIM44 RNPC3 AKAP9 AKT3 UCN PPFIA1 PURA B3GAT2 ZNF558 TPR CHST11 ZNF141 MORN3 ZNF14 TRERF1 SH3GLB1 PPWD1 SLCO5A1 ZSCAN29 ZXDC KLHL42 CRAMP1 ARFGEF1 CMKLR2 SMAD4 HELZ TMEM71 STAMBPL1 PCM1 CLMN SLITRK5 ENTPD4 BSPRY IFNAR2 THSD7A USP53 NAA25 INTS8 MAVS MAPK1 AP2A1 MTF2 ABCB7 HOXA3 CCDC9B ZNF37A TSPYL2 ERCC5 TPM2 ARPC5L ZNF77 NCKAP1L ULK4 CCDC18 STK35 SLC16A5 ASH1L KMT5B TMEM167B SETD1B TPBG ZNF493 DGKQ KLC1 COG3 MAP3K20 SAMD4B TCEA2 NEK5 ERCC6L2 AGFG1 BRMS1L NFAT5 SORL1 FLT3 SOCS7 RNF168 BTBD7 ANKRD36B ZNF8 USP7 ZNF606 SLC60A2 FHIP2A HAPSTR1 ZNF660 THAP6 ANGEL2 ORC2 WT1 TM2D3 MAPKBP1 SEC31B USP8 SNRPN CDC14A ZNF573 CEP126 MECR ZMIZ1 TSLIG2 MPHOSPH9 CCSAP PIGG TLR3 NFIL3 RBM14 CERT1 ARHGEF40 ATG2B PDE4D DDX17 DAPP1 ZNF84 RAB11FIP3 INSR HECTD4 FBXO33 ERMARD C2orf68 ANKIB1 CDK19 RAI1 S100PBP MACF1 ABHD18 PHF21A CCDC146 NOTCH2NLA RNF146 KIAA1549 STEEP1 INO80D KCNK17 CNST RBM4 ZBTB14 SLCO3A1 SUGP2 SLC25A16 GATC ARMH3 ERLIN1 ABCA5 HELQ SNW1 ZBTB5 NFKBID AHNAK CRIM1 GTSE1 CCDC71 RAB37 ZNF471 INSIG2 POFUT4 SOCS4 ZNF404 PECR BEND5 EBLN2 PLCL2 WDR48 KLHL3 NTNG2 CCDC152 NAPB RASGEF1A DYNC1LI2 SLC39A6 RELCH MSI2 KLHL20 CCDC93 SMURF1 MYO1C TM9SF3 PIAS2 SDR39U1 ZSCAN30 IAH1 NAB1 TEC TASOR2 UBE3B TARBP1 E2F3 SYT11 RDH5 NEK1 NAA35 MARCHF6 FAM13B PIGN INPP5E BICD1 SCAF11 MYOZ3 BIN1 ZNF286A LRIG2 TRIO USP34 CAPN1 ZNF662 SLC35E3 ZC3H7B RBM5 SIDT1 BIRC2 ACCS JAM2 PUM2 RALGAPA2 ANAPC4 ATR DNAJC3 ZNF91 EIF3E CYP3A4 MAP3K21 RAB11FIP2 TUG1 PAXBP1 SYMPK P2RX7 ATG12 DENND5A PUM1 VAMP1 CDK12 SLC24A1 GPHN ABCB1 D2HGDH ATXN3 UQCC1 SELL SOAT1 MCTP2 LRRC69 GON4L USO1 MYLK4 TMEM245 ORAI2 TNFSF13B GOLGB1 SFPQ USP37 RLF TTF1 HOMER1 KRABD2 TMEM63A KMT2D CTSO RCOR3 SH2B2 DOP1A WDR37 REV1 SMCR8 PDPK1 ANKRD13D SLC35G2 TMED8 ZNF44 CACFD1 RIMKLB C5orf15 HELB HEATR5B DHX36 ZBTB26 MAN1A2 SYNE1 ARID2 ZNF469 ADH4 FOXP1 ZNF45 YPEL1 ZNF333 YEATS2 TIPE1 ITFG1 CBFA2T3 C1orf21 NUMB CNTRL ZNF600 PPP1R16B ZC3H13 C5 SCYL3 EIF4A1 SATB1 ACTR2 ANKHD1 PRDM2 TAOK3 PTAR1 RBMXL1 CASK NSD3 CSRP2 INTS6L ZNF671 RDX SLC38A1 TOP6BL CROT NUFIP2 NOTCH1 MGAT5 MED6 WASHC1 KPNA5 FUBP1 AFF1 ADAM17 BPTF MANBA PHGDH PPP6R2 PAFAH1B2 SMIM3 ZNF652 ZBED6 BAALC ARHGAP35 MSRB3 TCF7 TAF4 CGAS ARL10 TRA2A AHI1 SLC25A36 ZNF165 ZNF148 CASP2 TMEM44 TMEM168 SYNJ2BP SNX1 HINT3 NBEA ANKRD10 SYDE1 ZNF248 PGF MN1 ZZZ3 FRY C1orf52 MGAT4A MACIR ZNF510 USF3 CSNK1G2 DIS3L2 AMMECR1L KLF7 ZFP90 RNF111 GPR171 POU6F1 SLC4A1AP SRSF6 ESYT2 MPHOSPH8 KATNAL1 HIPK3 ZNF354B CCDC14 MAML3 SFXN3 SNTB1 NUP58 SBNO1 MAMDC2 AP5B1 QSOX2 SPDYE2 FDFT1 SLX4IP LSM14A NDUFS8 TMEM106A ZNF266 CSAD ZC3H12B MCL1 WDFY2 BCL11A CHM TSR1 AGAP4 UBIAD1 TRIM24 TRAK1 ADAM33 WDPCP CCDC163 LRRK1 HIVEP2 CBFA2T2 DUSP22 MNT OTUD3 STMN3 LEAP2 ZNF879 DGCR2 MTRR BRWD1 KDM5C ELP2 ZNF621 ZNF571 ZNF721 TMEM185A C18orf54 ZNF334 VAV3 ASXL2 GOLGA8A GRAMD1C WASL LRCH3 CHCHD7 ZNF418 PHYKPL TFEC C2CD2 IGIP DZANK1 L3MBTL1 DELE1 SORBS1 IL11RA EPG5 MMUT FAM219B ATF7IP ASPH DOCK2 TRIM56 KRABD4 LRRC37B RAB3GAP2 EPM2AIP1 TASL RERE SS18L1 CCNL2 ZBED5 MMGT1 ZBTB43 USP24 NOL4L UBE2W HIF1AN WNT2B NR6A1 GPATCH2L CCZ1B ZSCAN2 MAN2A1 ADGRE2 RAB9B ARHGAP32 HHEX PUS10 ATG2A MAGEF1 LYSMD2 VAMP4 NF1 MYO1G GPHRB DYRK1A TMEM260 KLF6 HMGCR TRAF5 INTU PTTG1IP IFFO1 ZNF669 PNN ZNF577 EDRF1 TRPS1 LRCH1 NIN AASS WDR35 GAPT RPA4 MYLIP RAB40C BTN3A1 AACS PPTC7 ADAT2 IFT81 FASTKD1 KIF1B FAM161B SDCCAG8 BIRC6 GPN2 STX16 GBP2 BRD1 HNRNPA0 MBP ZNF701 IFIT5 ZNF709 ZNF443 MTF1 EPC1 B4GALT6 WASHC5 NUDT3 MARF1 ELK4 ZNF81 TBC1D24 ZNF551 DCLRE1C RPL5
Column: Table1.XLSX-Supplmentary_Table_1-gene_symbol
Caption: Click here for additional data file

Paper: PMC10634373
